Gene lists read by software from the paper's tables and supplementary files (Rummagene). Names were converted to human gene symbols, whatever the organism studied; row order is not kept.

Genes (6): BANK1, IRAK4, IRF3, IRF5, IRF7, TRAF6
Column: main.nxml-Table_2-Gene_name

Genes (13): ACVR1B, ARHGAP17, FGFR3, GRK3, MPP7, NRK, PDGFRA, PDGFRB, PMEPA1, PRKCG, RTN2, SGK1, TOM1
Column: main.nxml-Table_4-Cell_surface

Genes (7): FGFR3, NPM1, PDGFRA, PDGFRB, PDHA1, SNCB, TRIM21
Column: main.nxml-Table_4-Autoantigens

Genes (17): APEX1, DIDO1, DTYMK, FGFR3, GID8, MRPL1, NOB1, NPM1, NPY, PAGE5, PDE4A, PRKG1, PSMA5, RELA, RPRD1B, SART3, USE1
Column: main.nxml-Table_4-Tumor_associated

Genes (14): ADH5, DNMT3A, ECHDC1, GRK3, MAP3K10, NRK, PRKD3, RFC4, SALL2, SERPINB2, SGK1, SGK3, TRIM44, TXNDC5
Column: main.nxml-Table_4-Tumor_suppressor

Genes (12): ACVR1B, BNIP3L, CAMK2N1, DAPK1, DAPK2, MCC, PMEPA1, TEKT2, TPM1, TPM4, TSSC4, VBP1
Column: main.nxml-Table_4-RNA_DNA_binding

Genes (18): APEX1, BEND5, DIDO1, DNMT3A, FAM120C, HMGB2, HNF4A, MED6, MRPL1, NOB1, NPM1, RELA, RFC4, RPL12, SALL2, SART3, SRPK2, ZIM2
Column: main.nxml-Table_4-Other

Genes (18): ALDH7A1, CCDC43, CRYBB2, GIMAP6, GTF2E1, LGALS14, MED9, MSRB3, NT5C3B, PELI1, PPFIBP2, RPAP3, SERPINB10, SLAIN1, TAF9B, TPH1, UBE2F, VAT1L
Column: main.nxml-Table_4-Unnamed_6

Genes (8): BANK1, IRAK4, IRF3, IRF5, IRF7, TLR7, TLR9, TRAF6
Column: BLOODA_ADV-2023-010362-mmc1.pdf-1-β-Actin

Genes (87): AAMDC, ACVR1B, ADH5, ALDH7A1, APEX1, ARHGAP17, BEND5, BNIP3L, CAMK2N1, CCDC43, CEP43, CHKA, CIMIP4, CRYBB2, DAPK1, DAPK2, DNMT3A, DTYMK, DYNLL1, ECHDC1, FAM120C, FGFR3, GID8, GIMAP6, GRK3, GTF2E1, HMGB1, HMGB2, HNF4A, IL1RN, LGALS14, MAP3K10, MCC, MED6, MED9, MPP7, MRPL1, MSRB3, NECTIN3, NOB1, NPM1, NPY, NRK, NT5C3B, PAGE5, PDE4A, PDHA1, PELI1, PMEPA1, PPFIBP2, PRKCG, PRKD3, PRKG1, PSMA5, RELA, RFC4, RPAP3, RPL12, RPRD1B, RSL1D1, RTN2, SALL2, SART3, SEPTIN4, SERPINB10, SERPINB2, SGK1, SGK3, SLAIN1, SNCB, SRPK2, TAF9B, TEKT2, TMEM255B, TOM1, TPH1, TPM1, TPM4, TRIM21, TRIM44, TSSC4, TXNDC5, UBE2F, USE1, VAT1L, VBP1, WASHC3
Column: BLOODA_ADV-2023-010362-mmc1.pdf-5-Gene_Name

Paper: PMC10839617
